Paper: PMC12631732
Gene lists read by software from the paper's tables and supplementary files (Rummagene). Names were converted to human gene symbols, whatever the organism studied; row order is not kept.

Column: ac5c03915_si_001.pdf-1-S8
Genes (6): RPS13, RPS15, RPS16, RPS17, RPS18, RPS19
